Paper: PMC12721125 (part 25 of 164)
Source: Rummagene, which extracts columns of genes from supplementary tables. Genes are given as human symbols even where the study used another organism, and not in the table's order.

Column: peerj-13-20467-s006.xlsx-c5_go_v2023_2_Hs_symbols-Unnamed_68
Genes (1894): SLC32A1, BATF, CDK16, DYNLL1, IQGAP1, EXO1, SH3GLB1, EPS8L3, CEP290, DNAI1, CHMP5, CFAP65, CASR, HNF4A, CTHRC1, TBC1D16, PIGG, SLU7, ARL17B, FAM53A, CD2, IFT27, FURIN, RPS27A, SP100, PRODH2, GABRD, AP3M1, RAD1, GATA4, EIF4EBP3, CD226, ECT2, IL6ST, KRT6C, SLC17A9, CPXM1, DOCK11, SSR3, CD1D, TNFSF4, MRPL43, CEP250, NFATC4, MBNL3, SPAST, RAG2, HIF1A, FUT8, ITGB1, STRIT1, CLEC4M, DSG2, PTPRO, APOC2, BABAM1, BLOC1S1, EP400, MRPS6, CENPW, CORO1A, PRMT3, FLT4, SLC35A4, TAS2R46, RGCC, EPN3, ZFAND1, SYNPO, CREB3L3, EHD3, GPI, DPM1, DNAJC10, BORCS8, INTS13, IGSF11, BMP6, POMT2, DHX9, PIGC, ADIPOR2, NAT8, SHISA9, LETM1, OSR1, SPEN, EFHD1, USP12, SERPINE1, FKBP1B, CAMK2B, BLM, HSD17B13, HSD17B10, VPS16, ARPC2, IFNG, NSG2, HYAL2, DNM2, MDM2, IL7R, CEP57, PARK7, XRCC6, NPPB, NR2E3, KCNJ15, PDE4DIP, TSNAX, MAP3K20, HES1, PLAUR, ATP13A2, MAIP1, NFE2L2, GPR37, TGM2, SOAT1, PPM1M, USP1, TNFRSF11A, APOA4, SCX, MYMK, IGF2R, PRAP1, CANT1, HLA-DRB1, CD300LF, DDX41, PLAAT2, AKT2, DEFB119, LIMK2, AGMAT, MORF4L1, TUSC3, TNFSF14, PRKCI, RPL6, ATXN1L, GRIK1, MTMR2, MRPL42, HLA-G, TAF12, APOBR, LYZL4, NDUFA12, COX7B, BIRC5, NEK6, H3C12, CDC27, RELA, G6PD, ARL3, GABBR1, NCOR1, BORCS5, BNIP1, DYRK2, CTSA, LRRK2, CERT1, KCNK1, IL12B, LYVE1, ATP1A2, IL1R1, VWF, HS3ST3A1, UTP4, CAPN13, PAG1, LYZL6, IDE, SNAP25, PDP2, KMT5B, CDK5, PRC1, AP3M2, PIAS1, SGIP1, P2RX4, AMT, PLEKHA1, HYDIN, REST, NDUFB1, H2AX, CLSTN2, HBEGF, NEDD9, C1QC, CYP2E1, LMOD2, MT-CO1, RGN, GHSR, SMARCC2, CAPN10, SKP1, CNKSR2, ZFAND2B, ANKRD17, RBBP4, CIITA, IFNA4, DDX3X, DUSP8, ST3GAL3, ASIC1, FFAR1, C7, PCSK5, ITPR1, CLDN24, CYP7B1, GPHRB, KYAT1, CXCL16, CAB39, PDGFRA, ACOT7, GSTA2, PITX1, OSBPL8, TCP1, SLC7A6, CDK2, TRPC1, OXCT2, PRKCH, PRSS2, PLS1, C1QA, EPHB3, GHRH, MCM7, CCR9, UHRF2, RNF34, WFDC13, CYB5B, CHMP3, BOP1, CYFIP1, ADH1A, USP26, SCN9A, CTSS, KLB, CHUK, RTN4, RNF26, IFT140, EXOSC6, DUSP4, NOD2, RAD21, PAQR9, OR10G2, TAF1, DHCR7, YKT6, NFYA, IL17A, TGFBR2, AP1M1, IFT52, BLNK, GREM1, CNR1, CDC42EP5, CCT6A, DLST, MED29, NEMF, BTN1A1, CD22, NR2E1, ST8SIA3, SLC17A8, VANGL2, HMGCS2, ATXN3, APEX2, VPS25, PLXNA2, OSCAR, KLF4, NEFM, NEK4, MAD1L1, CCDC3, SELENOS, CD53, AZIN2, HCN3, TGFB1, GP2, FOXC1, ATF1, PTPN11, RTN2, TIRAP, SLC11A2, HOXA1, LHCGR, ISL1, LRP6, CADM1, SLC39A9, TSTD1, SPAAR, TLR8, EFL1, REEP5, SMC6, NES, YEATS2, HDAC2, MUC6, IL11RA, LILRB1, GPAT3, SORT1, GZMB, WDPCP, SLC3A1, ATP5PF, IMPA1, CWF19L2, VCL, CCNG1, MACROH2A2, CRHR1, MRPS18B, BRDT, SEMA3F, DAB2IP, CD46, APOE, KRT40, CCNA1, MEN1, GTPBP4, TOM1, MYL2, RPS28, BCL2L14, RARG, NECTIN2, CCL21, TRIM56, CER1, EMILIN1, OCA2, SAMM50, PDGFB, PARN, ALOXE3, SRC, PARP1, RB1CC1, HTRA1, TCF21, DSCAM, CD19, LIAS, LYPD6, SPAG9, WAC, INAVA, HECW2, GBA2, SIX4, ZNF580, NUCKS1, SLC23A1, TMEM165, RRAGD, THEM4, ITGA2, TP53, IL38, CCL5, OR10H4, ATG12, CDKN1B, GPER1, H2BW1, SLC43A1, CLNK, EHMT2, DHX36, PDLIM5, TPM1, ILDR1, CACNA1I, FGD5, RPA2, CCDC88A, MAP1B, PPFIA1, PHAF1, WEE2, CTSL, TNFAIP6, E2F4, NOD1, CAMK2A, ATOH8, ELOB, MUC4, NUTF2, SLC27A1, IST1, VCPKMT, CREB3, MTMR6, TAF10, GAS6, FABP3, RBM4, CCL3L1, BMP4, GRN, SEC24B, DDX11, MCM3, CHMP4A, ARF1, LMNA, INPP5B, SCN3B, CASP1, RNF220, RAPGEF2, ARID5A, XRCC4, CCL19, CALB1, GNAI3, FNTA, SDS, AKAP8, SCN11A, IRS2, HFM1, ECE2, CBLN1, KANK4, GPX1, CWC27, KRIT1, CX3CR1, AMPD3, FARSB, SEH1L, NIBAN2, USP51, ARHGDIG, POLE3, CNDP2, MTCH2, MYO9A, SLC7A5, KCNF1, NEDD4, PAX2, HOXA5, CCL25, HILPDA, FOLR3, CLU, ARL2BP, ALDH1L1, CFAP276, KDM2B, EXOC7, SDCBP, PLIN5, BHLHA9, KCNJ11, HDC, ZC3H12A, CCL14, CYP26B1, CPSF6, CTTN, SRI, SLC9A9, GAD2, EXOSC2, WNT5A, BLOC1S5, MSX2, TRPC3, LGALS1, B4GALT1, KLRC4-KLRK1, CDC42EP1, EGR1, HLA-DOB, INPP5F, PTCD1, BCL2L2, ARHGAP8, GABRB3, JPH2, DAAM2, RP1L1, IKBKB, CHD7, PIK3R5, IFNA10, CYP4F3, BUB1B, EIF4A1, DTL, CARMIL1, IKZF3, CCNE1, SPG11, KIRREL1, AUTS2, MUC2, LTF, SLC17A5, DALRD3, FLOT1, HOXC10, MED16, HNRNPU, LYZ, OPA1, RNF144B, TLR7, BRCC3, KIFC3, KRTAP24-1, CYSLTR1, GABRG3, WNT2, SECISBP2, NKX2-2, KDM4C, IDI2, TTN, KCNA10, NUMA1, BBS4, GNMT, AGO4, OS9, SEZ6, PTGS2, ATP6V0B, INSM1, RASSF9, PNPO, APBB1, IL17RA, CDKN2A, MPC2, HTR3A, FXN, RTN4R, ARHGAP25, POLR2G, BGLAP, BST2, CENPA, NOTCH1, ATP8A2, SLC15A3, CNOT7, PELI3, SNW1, CSH1, SPC24, TOMM5, BMPR1A, APC, ARMC10, PRKCB, SORL1, SOX8, AIM2, CD27, ETFDH, ARAP1, BID, COL11A2, ATP1A1, TAF4, DAP, ATP8B1, CELF2, HRH3, TUBA1B, ITGAV, EDNRA, IFIH1, PLA2G6, APMAP, SIRT1, GDNF, VCP, SLC25A10, HSPA1B, JMY, GDI1, JOSD2, MEIS2, CHMP1A, IRGM, B4GALT5, CHP1, KCTD13, BCL6, VSNL1, RAD23B, INHBC, DCTN3, CNP, CAV3, MRPL51, PDE7B, ATP6V1G1, SNX10, SPACA3, MAVS, CACNA1S, CXADR, CASP3, HES5, F13A1, CHMP4B, MMP24, FGF4, CACNA1B, CD81, EDAR, CA9, CEACAM6, C1QTNF1, HCK, POU4F3, RIPK3, CACNG5, AZU1, STK11, LSM14A, CYP21A2, CAMKV, NPPC, CFAP44, CHPT1, KCNE2, KCNA1, LRP5, HSPD1, FCGR1A, NXPH3, ARHGEF7, CFC1, PRPF19, PRKCE, ROCK2, CMPK1, NDUFB9, RNASET2, CDH2, ATOH7, FBN1, PLOD3, KCNK4, DUSP10, FAM171A1, PGM3, ATP6V1C2, S100A8, TRIM25, PLA2G12A, NLGN1, KLRC4, FGF10, LAX1, ASIP, SLC31A1, PPP3R2, CLCA2, IL18R1, C1GALT1, F2, TOP1, BCAS3, SOX9, FOXF2, CCR2, HDAC3, POLR3F, PPP1CC, CRABP2, SCN1B, ARC, ADSS1, KLRK1, SP7, MRNIP, TGFBR3, EIF4G3, CHRM1, GPR35, MCM10, OR5K1, KLHL22, BAG5, ANG, ACSL4, CUL5, AK9, MAP2K1, STXBP5L, SNX20, EGR4, CCAR2, IL15RA, CRLS1, HACD3, PIN1, COL8A2, NMT2, STX11, HNRNPD, GLG1, EML1, SNIP1, SVIP, OR13J1, BCL11A, STAT5B, SARNP, CENPV, CRTAM, MLF1, SLC6A12, CASP9, THBD, CD38, ZAN, FBF1, SETD6, FAN1, PLA2G10, ID4, CCR3, LDLR, SEMA4A, MACF1, APOM, ATP11C, NPSR1, HAUS1, GLA, H4C9, ENY2, CAMLG, NKX6-2, CDKN2C, CASQ1, RBM44, CYP1B1, CA4, HIPK3, EIF4E, BCAN, AP2A1, PKIA, TKFC, GABRA4, FN1, CUL4A, C1QTNF3, APOF, CDK9, AOC2, SLITRK6, HLA-C, NETO1, SSBP1, ZFP36, PROX1, MT-CYB, NAF1, HAO2, KCNK16, KIFC2, BIN1, DUSP22, PAX8, PRKCZ, GTF3C4, IGF2, LGI4, CPZ, CCT8, DKK3, BRSK1, BIRC3, PDGFRB, TMOD4, LIPA, ERLIN2, PRKCG, CAPG, CHRNA7, FBLN7, TNS2, PIK3CB, GALR2, KCNC2, APOOL, DNAJC24, BOLA3, TSC2, HP, IL12A, PLCG1, CDY1, CEACAM1, CYP11A1, MAPK8IP2, EFEMP1, CEBPA, NUP85, VTN, AMH, XPO1, SIX5, GEMIN5, ZRANB3, EDIL3, IL12RB1, TSPO, E2F1, TRAPPC10, MIMS2, PLK3, COL19A1, STX3, PPHLN1, CEMIP2, HTT, SPRY2, VPS54, BAIAP3, TP73, DPF3, TAS2R9, CD4, SLC6A5, CEBPE, GRK4, CHEK2, FOXM1, PCDHGA3, TNNC1, AQP2, DNAH5, PTPN3, SIDT2, RSPO3, CD34, DLG4, CALY, COX7A2L, RGS4, TMED2, PPBP, DND1, EPX, CARS1, CD55, AXIN2, SLC25A23, PECR, UBR2, ATP6V1D, ASPH, PLA2G4F, PROS1, MMP9, AMIGO1, NUDT11, FOXC2, P2RX3, PAN3, PAXIP1, APBB3, PHOX2B, BCL10, TRIAP1, EYA4, GRIK4, MT-ND1, PISD, MYO16, MYLK, P2RY8, CCNB1, DDOST, GM2A, GSTO1, ENTR1, BRD8, LILRB2, PHOX2A, TLR3, NDUFS8, LRRC14, CDY1B, CSRP2, FOXK2, RARB, TET1, POT1, DGUOK, MAP2K7, PTGDS, EIF5B, PRKD2, SYCE1, MRGPRX1, APPL1, MFSD2A, MAS1L, IL4I1, KPNA6, PER1, CASD1, GRIPAP1, GSN, COL1A2, ACOT9, DVL1, PPARA, SZT2, CFAP46, OCRL, SPHK1, NMUR1, EIF4E1B, MAPK14, DLL1, PITPNM2, HUWE1, POU3F3, LZTS2, ARSG, GSK3A, ALKBH4, XCL1, SEMA4C, CSF3R, TBX6, PRKD1, DHPS, OAS1, FYN, ICOSLG, FCHSD2, BHLHE41, MCM8, SLC4A8, GPR18, H4C16, TTYH1, TOMM70, DNAJC6, HNRNPAB, RORB, GCH1, KIF1A, PTGES3, FOXN3, KCNN2, DAPK1, GEMIN6, CLCF1, HFE, BCL9, PHF6, ODAD2, DTX3L, FGL2, ASXL1, HERPUD1, KCNJ2, NAPEPLD, WNT11, SHFL, ATF2, TUBGCP2, XNDC1N, DENND5A, AZI2, MSTN, DIMT1, EREG, DGAT2, CHCHD10, AMELX, BIN2, FAM89B, SOD1, MAPT, GABBR2, IQCF3, WAS, ARHGAP24, NDUFS1, GHDC, SCAMP5, STMN2, NDUFAB1, IGF1R, DRD2, BOK, CDO1, DPY19L1, FITM2, IL6R, PRKACA, TWIST1, DLG5, ADH5, GLRA3, SOX11, MAX, CELSR3, KDM5D, PERP, KANK2, GNA13, JAK3, MYO3B, ROR1, DISC1, BATF2, NLRP3, SOD2, KDM1A, EPRS1, SEC24D, GPAM, WDTC1, CNOT6L, GAA, FBXL3, ASB1, MYD88, MYH8, VEGFC, NALF2, BCL2L10, CRYGN, FGF2, CAPRIN1, HNRNPA2B1, ATAD5, MUSK, FUT2, CADM2, FRMPD2, SEC16A, MAP3K10, ZNF35, BMP8A, NR2F2, MAPKAPK5, CXCR4, COL4A3, TMEM98, KIF5B, PPARG, EPO, NID2, HIPK2, ASAH2, SLC26A4, KIT, DNAH9, CPLX1, PDE2A, SHANK1, SREBF2, ATP6V0E2, PAF1, ANXA1, KIAA1217, FSD1, ZNF430, PLD4, F8A3, CHGA, FASTKD2, KYNU, SETDB1, PLEKHM1, ATF6B, MTHFD2, FBXO38, TMC6, KCNQ1, TCL1A, WBP2, MAN2A1, GREB1L, B3GALNT1, HUS1, CTLA4, ATG14, SYT12, MAPK11, KMT5A, MPP2, CAPRIN2, GFAP, DDX42, GAL, MED12, HAND1, AMBP, MAPK9, PI16, ADRA1A, NDUFB8, POLDIP2, CCR6, STK39, DEFB136, FBXW7, HPX, DLL4, DNA2, PRKACB, ARV1, ELAPOR2, NRARP, BECN1, USP47, DDR2, BFSP2, MOAP1, UCN3, SHH, RPL15, CXCL10, ITGAM, SNRNP40, MS4A1, SLCO1B3, GTF3C3, SLC34A1, RAP1A, FGF9, CD3G, HSD11B2, BASP1, IL7, JAG1, MIDN, TMED5, CCND1, BRD7, P2RY12, UBTFL1, BCL2, FBXL15, APELA, EIF6, ARHGEF15, CHODL, TIAM1, PEX14, DEK, BMPR2, CD83, EP300, MOV10L1, MARK3, CSK, ZMIZ2, C5AR1, LGALS3, ANKRD1, SKI, GPATCH3, MED31, CYP1A2, CEBPB, HEY1, AKIRIN2, CCL2, EDC4, TWSG1, ATP5MF, SELPLG, FAIM2, ITGB6, FUT5, ZC3HC1, HPN, BCKDHB, STX16, BMP5, ITGA3, ARHGAP12, GIPR, EIF2A, LANCL1, SYK, EIF4ENIF1, AP4M1, GHRL, MSX1, FTO, IHH, SLC6A4, CYP2S1, CNOT4, ECM2, NSG1, FOLR1, SKIL, SMARCE1, CDC42, MUL1, OR11H4, BCAR3, PTPN2, FXYD1, VIM, SETD5, TENT4A, THUMPD3, SLC4A2, SMARCD3, ATF3, USP17L3, TJP1, ANKRD27, POLD3, PDE4D, RAB17, EXPH5, GRIN2D, SLC2A2, ASF1B, ALOX15B, ZBP1, ACOX1, FHL2, KCNC1, DDRGK1, GREM2, CDK10, CHRNA9, BORCS7, MANBA, BAIAP2, GRID2, RUNX2, MEOX2, IFT20, CFAP144, MRPS22, G0S2, ATP6V0A4, NLGN3, PLXNA4, LARS2, SF3B5, WT1, ARHGEF10, RPA4, ASTN2, GOLGA8K, TYW1B, PLA2G2D, CCL11, DECR1, PHKG2, CRKL, BBS9, XPNPEP3, SPRY1, MRPL23, NAGLU, ILDR2, CHSY3, TP63, NAA40, CYB5R2, LGALS9, KPNA7, KTI12, ITGB3, CLSPN, CENPE, CEBPG, GRM5, FXR1, CLTA, CLBA1, MEX3C, DERL2, AXIN1, TRAF6, CFTR, PKM, PTH, CKAP4, ATP7A, PPP1R16B, SNCAIP, GIT1, SH2B3, PPP6C, HDAC5, KRT79, DHX58, GNAT1, CD274, CACNA2D1, MAP3K7, PTPN6, VIL1, CXCL8, FGF6, FUS, EXT2, ARMC8, TIA1, LILRA4, TRIM44, KANK1, CARD8, RNFT2, GRIN2A, PRKDC, STOM, FBXO31, RNF167, AP4S1, CYBA, DZIP1L, CLMN, BARX2, CDCA2, NOS2, NMI, SLC29A1, ID2, GRP, ATP6V0C, PPP2R1B, INS, BSG, CITED2, OPRL1, CTDSPL, PDXP, PLEKHA5, SLC38A1, VTA1, MCC, DDIT3, TAB2, SMARCA5, HSPA6, HES6, F8A1, PDGFA, CD276, TNF, NKX3-2, WNT10B, FCER1A, NPFF, NUP62, CALR, CHST11, MEGF8, SHB, CRY2, CLDN8, CLECL1, UBR3, SCN4B, SYT10, SPIN4, DAB2, KCNJ3, ARHGAP23, ATG4A, HSP90AA1, CDC6, STAM, HMMR, PAFAH1B1, MARCHF7, MAGEA9B, PIK3R1, UBQLN1, IL2, CLASP1, CDKN1C, CLCN2, CCNB2, MAP2K4, CST11, GLRB, SLC12A2, GNAQ, LCMT1, IL1RN, SENP3, CACNA1C, DRD1, NANOS1, ZFPM2, NECAP2, TK2, RBPJ, PNPLA1, CD59, USP17L13, EPHB2, CCL26, USH1G, TGFB2, TNFRSF14, IGF2BP1, DRAXIN, CRYZL1, OSBP, SMAD3, IDS, EHD2, KIF9, HBA1, PPP2R1A, WNT1, PTK2, KMO, BAALC, KCNB1, HEYL, LILRB4, HOXA9, ARHGAP35, NLK, LMO4, PTH2R, TCF15, CAV1, HYI, P2RX7, AP3D1, REG3A, BTNL8, HTR2C, PON1, NR1H2, SCN3A, INSIG1, DBH, BANK1, COL5A3, ATP1B2, CPEB4, CDK4, EPHB1, CXCL11, MBD3L4, CST4, HMGB1, SLC1A2, TGOLN2, CLEC7A, BTG2, FMR1, EFNA1, UGCG, DACH1, ANTKMT, NELFA, CD8A, NKX3-1, IL37, ATP5F1B, STX1B, ALX4, TRIM63, MECP2, BPY2B, DKK1, CATSPER2, STEAP4, SIGLEC15, DDX51, PGM1, CIDEB, TMED10, NPR2, H2BC3, ANGPT4, PAOX, GLRA1, EPS8, CROT, FDX1, SORBS1, CLDN18, HDAC1, CKAP5, TRMO, TSPAN32, SPINT1, RIPK2, EIF4A3, ESPL1, CARTPT, CPNE6, DNASE2, INPP5J, ACSL1, RPL12, GDAP1, PACSIN1, RPS4Y2, ARPC5, CXCL12, SLC6A3, APOH, SLC25A19, TENT4B, CUL7, PHKA2, ZBTB7C, MFAP3, BLMH, ITIH6, F2RL1, RINT1, CHRNA1, AKR1C4, TREM2, RECQL5, PSEN1, PRKAA2, LMAN1, AXL, POTEF, IL10, CD244, CAMKK2, NANOS3, HMGXB4, SNCA, ORMDL1, PAX5, C15orf62, USP11, IGF1, ATG10, GDF1, CPEB3, DAG1, PIAS4, CD5, TBC1D10B, SLC9A1, MYH3, NKX2-5, SIRT7, FIS1, AGTPBP1, DCT, PMS2, GNB1, NCR3, TNKS2, KEL, HIBADH, FBLL1, ARHGAP45, CAD, FOXO4, PPIE, SERGEF, RANGAP1, MTTP, STX4, FFAR4, CYP4B1, CCT2, GNAT2, ELOVL5, MMP10, C2CD2L, ERCC6, AP1M2, ATM, PTEN, C8orf44-SGK3, DIAPH2, FOXA1, RHOB, TPPP, BRD9, SEMA4D, WNT9B, PDE6H, FOXP1, GPNMB, SPATA33, CTDP1, ARHGEF3, NAA15, KLHL25, NUDC, GABRA1, FAAH, ATRX, RANGRF, NOG, DDN, SOCS1, OLFM4, KCNJ8, SIRPA, METTL3, PSMD13, TNIP3, PPP2R3C, SPHK2, KMT5C, MPG, H4C14, EXOSC3, SERP1, FARP1, LBP, ASS1, CKAP2, CHRM3, RBM11, BRCA1, CST5, AVP, CX3CL1, DLG1, FOXI3, HADH, FBXO22, AMDHD1, SYNGR3, BAG3, TSFM, POLQ, NEFL, TBC1D1, APOA1, SPTBN1, CCSAP, DPCD, BRAF, BARD1, HTR2B, NAV2, EDN1, BCO2, CLTB, PSMB4, MRPL18, EPG5, CTNNB1, JAG2, MFAP2, BARHL1, TBC1D32, P4HA2, SMAD6, PDE9A, NEO1, CCN4, GLI3, IL19, CYP3A5, IL1B, CAPN3, EGLN3, RBMX, DYNLT2B, GOLGA8T, CLDN1, PRORP, CCR1, CCN3, GPX2, FPR2, DYNC2I2, CHMP1B, AGRP, F2R, PYCARD, KRT25, CCRL2, PCSK9, CRHBP, PAK3, DHRSX, COPE, ITGA8, GJA1, FBXO2, VEGFA, STAG1, SMARCAD1, COA3, NOL3, STX5, NF1, CAPZA3, MTBP, HLA-E, LRP4, NOMO2, BRCA2, OCSTAMP, MED1, TIFAB, PLA2G2E, LRP2, GALNT5, ATP6V1E1, PRKCD, EMP2, TULP3, APPL2, JAK2, ATP2B3, TTBK2, POLR3GL, KLF2, GPC6, EIF4EBP2, CACNG8, ATG13, PIGM, CREBZF, NHERF1, PCLO, DMD, MATCAP2, ITPR2, TRMT11, CLEC9A, ERO1A, G6PC1, DNAJA4, ELOVL6, AP1G1, IL4, CRNKL1, GSK3B, NEU3, BLTP3B, VWC2, ERCC2, FOSL2, KDR, DNAJA3, RAB13, SLC22A6, TRDMT1, PTCH1, MMP14, CALCR, DAPK3, APC2, CACNA1G, TMSB10, DNAJC30, RAC1, PEX7, SLC19A1, NDUFA9, CHRNA2, FAM110C, PYDC2, KMT2A, MAD2L1, ARHGEF2, RNF185, PBX1, SYT4, ATF7, KRT76, HRG, DOLPP1, IHO1, SPTBN4, CDH3, DCAF11, FLII, NUP160, TDRD12, ST8SIA4, LIG3, CHRNA3, CYP4F12, BAZ1B, F12, CAMK2N1, XRCC5, TNFRSF10A, SH2D1B, OXTR, IL23R, MDK, SMC2, SRPK1, AKT1, JMJD7, CRB2, SLK, ATP2A1, BBS1, NECTIN1, ADISSP, PKN2, TP53BP2, CEP135, STAT6, KCNG4, NOC2L, FER, CLRN1, ATP11B, NDUFS5, STK3, AMPD1, CDK5R1, ATP1A3, GNPAT, HTRA2, CDH13, HMGA2, ANXA3, DNAAF4, AFG2B, PIP4K2B, FZD2, CORO1C, KCNE3, TYROBP, CREBBP, CD151, THBS1, PSMD9, FSTL4, CRACR2A, DDR1, NTRK3, TLX3, APOLD1, ELN, EML3, YAP1, HCN4, DRAP1, ALOX15, FCN2, TMOD3

Column: peerj-13-20467-s006.xlsx-c5_go_v2023_2_Hs_symbols-Unnamed_69
Genes (1902): SLC25A11, GIT1, ATXN3L, CREG1, REST, CHMP1A, DLG5, KCNJ9, BPY2C, PID1, EIF4ENIF1, BRD8, SYNPO2, PLPP4, SOX8, KLHL22, DNAAF5, TBXT, LRRC26, BIK, PTPN22, CCS, NDUFB10, ACOX1, MYOCD, OSTM1, CCRL2, SESN1, SPTLC1, PPP1CA, KIF13A, WDR5, SPHK1, PGP, SOX17, FBXL2, FRMD7, GSTA3, ERRFI1, AREG, ALPK2, AXL, STX12, LIPA, URB2, P2RX4, ATP6V1G2, TWIST1, PIP4K2C, PIF1, CCL7, SEMA4C, CFLAR, CERS1, APOA1, KIFC1, FAT1, ATPSCKMT, SNX18, HDAC1, COX17, AZU1, MECP2, GRM2, NPHP1, PIAS4, METRN, SYNJ1, FMO1, TCAF1, FGL2, ARHGAP24, PDGFRL, MAPT, BRIP1, NEK6, LCMT2, IKBKB, SPI1, CAPZB, FOXJ1, CNOT6, CD244, TYMP, CLASP2, BAMBI, NAA50, FOXM1, EXT1, OXSR1, IFT80, SEPTIN7, SLC18A2, PYDC1, SVIL, DMD, SOS1, EFNA1, NUF2, CHGA, GOLGB1, AP1S1, RSPO3, C19orf12, GLRB, EML4, MFGE8, TUFM, IRF2BP1, VPS35, HP, PGLYRP1, NSMCE2, FOXO4, SLC18A1, EQTN, RALGDS, SMAD7, DPY30, LMOD3, ARF1, SCG2, CAV3, IQCF5, TEC, ATP6V1D, DPAGT1, EPAS1, TBC1D10A, DCT, MTMR2, CAPG, EIF4E2, NKX6-1, WNT3A, PYCR1, PPM1E, AURKB, CCDC112, ADH1B, IFNA2, POMC, ATP6V0B, CLDN19, SNX21, HES1, RAB1A, IKBKE, COA8, POLD4, PDGFC, SMC4, BNIP3, GPLD1, HK1, CDK2AP2, CD38, STAT3, CFH, NCOR2, HOMER1, BTNL9, EIF6, ANAPC1, ATP6V0D1, PLEK, COPS5, GABRA5, RAP1B, CHUK, TF, GDF10, MMP11, ARHGAP25, SUDS3, DSG1, DACT1, SSTR4, FCGR1A, ATG101, KDM3B, PPP2CB, PDCD6, TRPC3, ICMT, CHMP4A, HLCS, CYP7B1, MBD2, TRAPPC3, GTPBP1, ATP5PO, POLR3G, CCR10, SELENOS, TUBB1, AVPI1, SLC19A2, USP17L4, IL6ST, ALK, ELMOD3, PALM, PLA2G2F, ADHFE1, CR1, SPARC, FOXH1, VEGFD, SLCO1B3-SLCO1B7, MFSD2A, MRPS7, CACNA2D2, DNM1, DUS2, ST8SIA4, C8orf88, BIN1, MTHFD2L, ATF7, INHA, GEM, HMGB1, ST8SIA5, PARP1, F2R, PMAIP1, PPP1R12A, APOA4, LRP8, BMPR1A, EID1, RBPMS, WNT4, PAX9, NDUFS2, PPBP, PDE7A, IL6, KCNA10, DLG1, CDK17, BLTP2, MORC3, TRAPPC11, MAGEA2, PSME1, PLAAT3, SPMIP5, TRPV1, PPP1R17, FIG4, CUL4B, CDH13, CHFR, PDE8A, NECTIN2, KDM4D, NOD1, STAT1, ATXN3, CEP290, POFUT1, VPS72, ANKRD54, TMPRSS11D, TLR8, RPE65, MYH6, MFN2, PRPS2, ARHGEF2, MEP1A, KCNJ3, B4GALT6, MAJIN, BEGAIN, REG3G, VWA2, ASAH1, IL1A, VWC2L, ADRA2A, PUS1, GOLGA2, CXCL11, DNAJC25, CYP2U1, ITGB1, RPL26, STK25, KIT, SOD2, CHRNA10, F13B, GHSR, ATF1, DDIT3, PSMD14, CCL27, PRSS57, IL19, GIPC1, SPC25, ERCC6, NMI, KLHL40, FAS, ATP2A2, EGFR, HECTD1, SDHAF3, EXOSC4, SNRNP200, P2RX1, IGF1R, CALCR, HRG, B9D1, PDGFRA, CROT, CSRP3, SPON2, DERL3, ARSK, LGALS3, KCNH1, NLGN1, EFTUD2, PDCD10, LRP2, ATP6V1F, NDUFA2, CFAP69, MIF, ATP1A2, NOS2, BMPR2, TNFAIP3, LACC1, BAIAP2, MLLT3, HLA-E, HIPK4, JUP, FPGS, SUPT6H, CTSS, ITGB7, FSTL4, BAK1, CDC34, RHOC, FBL, BCKDK, INSIG1, CTSH, PRDX2, CFTR, CCR1, PLCB1, CFAP157, F8A2, CTLA4, FBN2, SETD1A, GRIK2, CDX1, S100A14, HOXB6, AKT2, KCNE3, OSR1, GCKR, RECK, ATP2B1, FOLR1, H4C15, CLCN2, GSX1, GPAA1, LRRC10, KNCN, LRMDA, CDKN1B, CCNH, CDC42EP2, BCL7A, MAP3K11, NFE2L2, DBF4, MUC7, MAPK8, FFAR3, FBN1, TNFSF10, BECN1, PROX1, ACOX2, CLIC1, GHRHR, FUS, GLUD1, BMP4, SNCA, CHMP1B, TMOD4, CCNB2, HTR2A, INSL3, CLDN18, HOXC11, DNM2, CCNL1, MRPS23, ASXL2, DNAJC3, ATP11C, PYHIN1, STX19, BCR, FGF16, EPHB2, MST1, INF2, HAMP, PSMC1, KDM4A, UQCRH, PSRC1, ELSPBP1, CD83, OSTN, PPM1D, GPC3, SEC31A, EGR3, AZIN2, MRPL44, PML, PTGIS, KAT5, MYLK3, ANO6, PLCG2, FARSA, LOC102724560, ITCH, MYO5A, MTREX, MVP, SIRT1, RAD50, HNRNPU, MAP2K5, ZFYVE27, APOE, POR, MED4, CFAP45, KRT80, AOC1, F3, FCN3, TUBB4B, KDM5B, RPS5, SULT1C4, APOA5, EMP2, AP1M2, BACC1, ATP5IF1, CLU, GPR75, SIRT2, TULP3, NECTIN3, GABRP, LPO, HAS2, NR3C1, CHP1, PTPN2, CHRNA3, RORA, SLC31A2, LGALS2, KISS1, DUSP1, DOCK8, ZFP36L1, SLC7A7, LYZL6, SMARCD1, SLC17A6, GREM1, BRPF1, UBASH3B, ILDR2, LGMN, ATG16L1, MAPK13, LCP1, ANGPTL3, SOAT2, EIF2S2, NPNT, AURKA, RANGRF, GLRA2, APCS, VHL, SAXO6, GJC2, SIRT7, EFHC2, CLTA, SUFU, UGCG, FECH, CYBB, ALDH1L2, NPR2, CLECL1, LEF1, TRAK1, ASTL, PPP1R9B, DHX37, ATG4B, CX3CL1, IFT52, GRIN2B, KCNJ8, AMPD2, ATP12A, CSDC2, IL18, FOXP1, LACRT, RANBP9, NAGLU, FBXO4, ITGB3, F2, MCM2, MCM9, KRT5, RBM15, MAS1, GABRD, ATP5MC1, MYL9, CRH, SMCR8, C5AR2, SYT1, CRNKL1, H2BC1, HS3ST3B1, CREB1, RIF1, TMEM182, LRRK2, NEDD4L, SLC29A4, ALPL, RETREG1, JPH3, RPS28, MALSU1, MFHAS1, IL20RB, TENM4, DIABLO, SEC14L1, PKIB, APLN, NAGPA, CBFA2T3, TRIM72, IL12RB1, GFER, B4GALT1, ADNP, TULP1, PF4, CASP1, IDE, RBMXL1, SYCE1L, C1QB, HPCA, STAM2, HDAC7, RNF180, FNTB, OR11H6, COLEC10, PLXNA1, HTT, GSN, GOLGA8M, PTCH1, FRMPD4, SMO, TM7SF2, WHRN, FOXG1, OXA1L, MYLK, STAP1, ARRB1, CAPN2, INHBB, DIS3, FYN, INPP5K, TYK2, YWHAE, AP1AR, CXCL2, MCTP1, SHANK2, IBSP, IFITM1, PRDX1, BCL2, ELOVL1, DAP, FFAR2, NKX2-5, CAMK2N2, XCL1, PPP3CB, AMIGO1, SEMA3G, CELA1, APPL2, LMNA, RYR1, GDI2, PRKAA1, ESR1, ACSBG1, NOMO3, SCN4B, EDN1, BORCS8, AMHR2, XPA, GBA1, MOBP, ADSS2, IL9, MAPK14, NTRK2, CDKN1A, SORT1, GOLIM4, TLR9, NEUROG1, POLE4, KPNB1, PRKCG, TNFSF18, MEPCE, HMX3, MPHOSPH8, CER1, EXOC1, ARHGAP35, SIN3A, ARF3, HYAL1, SLC2A3, USP7, LYN, CCL26, RAC2, ATG14, TRMT1, TRA2B, DGKZ, CDK5, NME5, HIPK2, CLTB, NAIF1, SLC1A3, GSTCD, ALOX15B, CLPB, CNN1, C2CD4A, HMCES, CGN, VEZF1, BOK, ERMN, UBA6, TAOK1, CDKN2A, CD6, PTK7, PTK2, FAF2, MEGF8, FAXDC2, GK, DNAI2, MED17, DUSP5, CYP11B1, BCAR1, VWF, UHRF1, CRK, NF2, VSIG4, PIERCE1, NR4A3, TNNI1, RIGI, ZNRF3, RAMP2, MED1, BCL10, BAX, HVCN1, ERCC1, IGBP1, PTPRC, BMP2, P4HB, DDX52, ZP2, TYRP1, INSIG2, BRIX1, PLCG1, SERPINF2, CATSPER2, PPTC7, SLC35A5, LMO4, NPW, APH1A, YTHDC1, GADD45G, TDRD5, GEMIN6, TMEM33, BABAM2, PAM, ZFP36L2, CENPF, ATF6, SCN2B, EIF4EBP3, FERMT2, TPRN, TAF4B, BTC, GEMIN5, DLG4, MAN2A2, FITM1, PARP3, CHRM3, CPAMD8, OPRD1, TRIM65, TNFRSF10B, CSNK1A1, SPG11, EPHA5, BATF2, GNAI1, YEATS4, PROP1, FRMPD3, ATP9A, FDXACB1, MARCO, CD44, CASP3, SMAD2, BDH2, WNK1, FOXN1, NBAS, CACNA2D1, CEBPG, ERCC8, CHST12, FGF2, NR5A1, APLF, ATF4, GSC, BIRC2, ODAD3, CD74, CLDN9, HTR1B, JAM2, BCL2L2, PLIN5, DNAJB2, HSD17B12, FCGR2B, PIEZO1, RFC2, CACNA1D, TBX1, RUFY3, CSE1L, EPG5, OR10G3, AGO1, HBA2, PTBP1, SELENOT, RAMP1, OSR2, TP53, DOCK1, CXCL1, ULK1, PNKP, ATM, CAMK4, CYP4F11, HLX, POLR3H, NLRP6, ARHGEF25, PLXND1, H4C2, ATP6V0C, HSPB1, PI16, KCNE4, NF1, SOCS5, THBS1, DDX3X, NGFR, CRYGS, DCTN1, CREB3L4, PPL, PLS1, F2RL1, RRAS, CAV2, HAND2, UBE2J1, PPP1R10, CYGB, DSP, WAS, PPM1L, CDC42SE2, SPN, USH2A, LCAT, MAPK1, CNOT7, ATF2, SCN4A, NCF1, PLA2G10, BASP1, IK, LRP5, LILRB1, SRY, ANXA2, NUP107, PARK7, ITGAV, HCN4, CDC42, CD2, SMPD1, PAFAH1B1, ARAP2, SLC15A4, PLA2G2E, EPS8, KDF1, SLC4A5, SLC38A2, DKKL1, H3C13, KCNK6, CYP39A1, RAMP3, TKT, EIF2AK3, DGKB, FOXO1, RHOJ, CXCL13, PNLIP, TMSB15A, CORO1A, GATA3, CDK5R1, CEBPB, CFC1B, HSP90AB1, S100A9, CHMP6, MEAK7, CYP8B1, APOH, CACNB4, TNFRSF4, CDY2A, MALT1, EHF, DPM2, SLC6A13, IFNA13, CCR4, EEF1AKMT4-ECE2, EDN2, RAPGEF3, DAP3, SHOX2, MACF1, RNF19B, WNT1, CD276, KDM2B, EML3, GPER1, DECR2, MPZL3, ANP32E, KANK3, EXTL1, BBS2, SLC4A7, TGFB1, KCNB2, SDSL, MYO9B, AKR1D1, ITGA1, AKT1, MATN1, IFT57, ATP11A, ARHGAP6, TMEM106A, MAPKAPK2, MYD88, ARHGEF1, SLAMF6, PSMA2, GRN, KCNH5, KMT2B, GNAT3, CTTNBP2, IGSF21, COL12A1, PCID2, HAX1, RAP2B, MRAP, MTA3, CACNA1E, SURF6, ARL4A, CEACAM5, CAV1, ARHGAP40, CD2AP, NSMF, RELA, TUBGCP3, BICD1, KCNK17, CXCR4, DIAPH3, BARHL2, POU3F4, PIGH, MC1R, H3-3A, IDI1, TRAF3IP2, GPAT4, AUNIP, DCAF12, DUSP10, NLGN2, ARL6IP5, PKP1, NABP2, IGFBP3, TNFSF14, DVL1, COPG1, BPNT2, GRIK5, DYNLT1, TMEM63A, NKD2, C9orf72, SLC3A2, MT-CO2, WDR54, VIP, MRC2, KCTD12, CCT3, IL1R2, IMPDH2, RTN4R, PTPN6, HIVEP3, SLC5A1, NR1D1, ELOVL7, GPRC5B, PTK2B, CFL2, PC, IL4R, TRAM1, ERFE, HDAC3, ATIC, BIRC6, STK39, DUSP3, TRIM56, AHSG, CD274, KIF20B, SLC23A2, MSR1, RAP2A, KAT2A, HUWE1, SLC22A12, SLC25A40, KCNG1, IFNA5, DHX36, DPY19L3, IRF1, PTGER3, PRMT5, NDUFB9, MAD2L1BP, PAX6, BOC, SLC17A8, LIG3, CPEB1, FZD3, GRPR, APBB1, ATP6AP1, GLB1, SH3GL3, ASH1L, ANKRD17, H6PD, CD33, PIK3CA, SYVN1, CHD7, BCL9L, INPP5F, RARA, CHRM1, DRD2, H3C2, HIKESHI, IQSEC1, ATP1A3, ENG, CD247, CELF1, IL1B, CRTC1, RUNX1, REN, FES, BABAM1, CAD, CANX, TJP2, HLA-A, ZC3H12A, HEPACAM2, DLL1, INSR, CRIM1, CLIP3, UGT8, DNM1L, EML2, DARS1, SMARCAD1, MARCHF8, TCTN2, RGS8, SNCG, FAM53B, SEPTIN11, PDIA2, ANXA9, BNIP1, ZNF451, CASP2, CLASP1, ALPI, FAAH2, CST7, NOTCH1, PYGL, PNPLA1, HOXD10, PTEN, LAMP1, APOL1, SMARCA4, SF3B6, KIF5B, SYNGR4, ARHGEF4, AP3S1, CLDN3, WT1, WWP2, NCSTN, CDY1B, HACE1, OGT, SMAD3, CYP26B1, AGT, SLC43A2, TNFSF11, CFI, HMGCR, PIGF, HEY2, RXRA, KLRC4-KLRK1, TREM2, DACH2, ALKBH5, ZP1, GKAP1, FCER2, FCER1G, NBR1, FXR2, PIM1, ARPC3, CISH, CD86, GALNT6, PTPRK, MATR3, FOSL2, KCNA2, DNM3, CADM4, CAPN14, SYNE2, SOX9, SLC11A1, ZMPSTE24, PRKCZ, TP63, PSME3IP1, KNL1, FGF23, EFEMP1, WDR24, KCNJ16, CYP4F2, AIMP1, CLN3, SLC25A24, TBX21, P4HA3, MAGED1, UTP6, ZMYND15, POM121C, FUT9, MTDH, UQCRFS1, PEX6, PACRG, PRDM8, DBN1, KLF10, CDK5R2, CAMK2B, GALC, PTPN4, PMEPA1, HMGCS2, H2BW2, BCL6, PIGP, NAAA, NDUFS7, DPCD, IFT20, MCM4, FOXN3, CLK2, MIA3, TSPO, ALOX5, SFSWAP, RAD18, CCDC88B, MRPS18C, ATP6V1A, TANC2, CD109, ARHGAP27, TNP1, ARAP1, SLC24A4, STX7, MIB1, MORF4L2, CARMIL2, VSTM5, CD81, MPV17L, SYT13, CHCHD10, CAPN10, GOLGA7, GBA3, GUCA1ANB-GUCA1A, IRGM, HORMAD1, C15orf62, RAB38, ST3GAL4, GTF3C4, SLC26A6, DLG2, COLQ, MUC6, NPHP3, AP3M2, ATCAY, OPN3, GLI2, CEACAM1, DERL1, CCL3L3, PPARG, INHBE, RAB14, PRKCI, USP13, PER2, CD36, ATP5F1C, LPAR1, LRRC8A, KDM5D, TLX3, PRL, IL10, CCL15, RHO, METTL16, HES2, NR1H3, COL1A1, GATA1, NXPH4, RYK, ARHGEF5, TBC1D10C, CPXM2, ITGA3, CAND1, EHD4, SNAI1, KRT27, GNB2, OSM, ARHGEF17, IRX1, FABP3, FRMD4A, AMER1, RPS3A, CKLF, TMED7, HGF, MLC1, GPNMB, CALB1, ZNHIT1, PPARA, DHRS7B, HPN, TRIM16, RPL7, SFRP1, NSUN5, SLC22A7, CDH4, VDAC1, HTRA2, FBXL5, PPARGC1A, HDAC6, SYT4, KCNJ5, MT-ND2, HGD, NDST2, SRC, LHX1, RNF139, CTSV, KLHL3, ASPM, UCHL5, TNS2, IL4, AMDHD2, SSRP1, PARN, ATG5, SHFL, WNT10B, PDZD11, SETD2, GSG1L, LALBA, WNT3, CBLN2, EREG, CCDC78, BRD1, OR14A16, CENPX, CBL, SNW1, DAB2IP, P2RY1, NLRP3, CEBPA, SNAP23, SIRT3, TAF13, CYP1B1, CAMSAP3, FGF1, MED30, KYAT3, IDUA, HSPA9, BLOC1S6, PCK2, DRD3, DNAI1, BRAF, CRB3, SRPK2, FUT8, MMP2, SDF2L1, CARD16, C8A, MED25, FERMT1, SPRY2, TNR, CYP11A1, WNT5A, BHLHE22, KLF4, E2F1, MAD1L1, CLCA1, FBXW11, FBP1, CAP2, BMP7, WDR48, MTOR, ANXA7, NAA16, KCNT2, USP17L15, HAUS2, KCNC2, GP1BA, WNT11, CLEC5A, MAT1A, TEK, CYLD, CACUL1, FLOT1, CSF2, XDH, COL6A3, TGFBR3, SNRPC, MCOLN1, MYOC, CIB1, COX8A, CHPF, CFAP52, DRG1, HSPA8, BRCA2, HSD17B6, TNNT1, CYP26A1, PRKCD, SHB, NETO2, CTDNEP1, JARID2, ROR2, TRMT1L, AKAP9, DAPK1, CPEB3, TCIRG1, TRPC5, NCOA1, HSPA1L, BLOC1S2, FEZF2, SCN10A, P2RX5, PPP1R3A, SORL1, PLPP1, FOXA1, KNG1, BBS9, KLF7, FSHB, BST1, ZBTB1, DPY19L2, TMED2, PLOD1, YY1, NDUFC1, CLDN25, SLN, BAIAP2L1, AP1G2, ARHGAP9, ILK, GTF3C5, STAG2, COLGALT1, NOG, ARID5B, AMBRA1, HTR3B, ARID1A, ORMDL2, ELAC2, FOXL2, CEBPD, CDKN2D, METTL5, TRAF6, STK11, CHRNB1, ASB12, CHMP4B, NELFB, CELF3, SKI, YBEY, NR2F2, BRD7, STX6, GPR108, HSPA1A, MOXD1, ITSN2, LARP7, ITGA5, CMKLR1, SH3GLB1, SETD7, CCL5, DEFB121, CLEC4M, PITX3, HNRNPD, GABRA2, CCT7, ANGPT1, GNPDA1, SHC1, GOLGA4, FXN, USP12, RBPJ, CD1E, MYDGF, MCM8, PLB1, EMD, DNAAF4, CSNK1D, RPL13, B4GALT7, CCR2, ITPKB, SLC35A1, KLKB1, TRDMT1, FER, PRUNE1, NUP88, E2F7, CASQ2, KRT6A, PDE5A, KIAA0319, CEP104, RPAIN, MYLIP, CYTH2, GPSM1, ATP2B4, CYP4A11, MT3, CCL19, LAMA3, SLC4A2, NUP188, STX5, NSG2, PDXP, SPICE1, KRTAP25-1, GPR84, HFE, GRIN2D, HOXA2, EDA, SUZ12, TGFBR2, SIX1, DDR2, KMT5A, APELA, OGFOD1, MAG, CHMP2A, OR10H5, ATP5MG, HSD17B10, CSH2, ELOC, MMRN2, IFNG, B3GALNT2, PIM2, CEP128, MYH4, KCNJ12, CACNA1C, MYCBP2, CNTNAP2, GDI1, SLC6A6, BPI, AQP3, PIK3R6, CD8B, TRIB1, BCL2L11, IL12B, APC, DHCR24, WNT7A, CD200, USP2, SNRNP70, GPHN, MRE11, HCK, KMT5C, TTC8, HYOU1, GSR, DYRK3, DUSP9, NFYB, CARNMT1, FZR1, MTERF4, APOA2, TSLP, MSX2, RAB44, MTMR3, ATP1A1, GLS, RTN2, SEMA4D, GCC2, OR5K2, CDCA5, PPM1N, NUDT12, STXBP1, BTN2A1, FAN1, LMTK2, CLSTN3, DNAJA3, SMR3A, NSG1, COASY, CATSPER3, TIE1, RFXANK, DRC1, PKDCC, FAAH, LSM2, TBL1X, EPOR, FAIM2, NODAL, NOD2, CCNA2, PGAP1, PDE3B, CYP4F8, MBD3L5, NAT10, DOCK2, GET1, DNMT3L, HSPBP1, CHRM2, FUT3, LILRB4, MVD, GSKIP, OAS2, ARHGAP42, PACS1, CDKL1, PIK3R1, NDUFAB1, CXCL10, FOXC2, IL7, CTNNB1, PPIF, FUT6, H2BC4, RPRD1A, FKBP1C, BRSK1, LIG4, BUB3, LAMP3, VPS18, MAPK11, ARMC12, XRCC6, CABP7, CD3D, WFDC2, PINK1, CAPRIN1, CHRM5, CENPB, FHL3, C1QTNF12, CDC7, PKP4, UBE2G2, DZIP1, CCL21, NMUR2, PIP4P2, PRKD1, CXCL12, WDR19, ZNF205, CRHR1, S100A13, DMPK, EXO5, AP4S1, GCLC, SMC3, CD28, IL23A, ACSL3, TOR1A, MRPL43, ADTRP, F11R, FZD2, DOCK10, SERPINB3, TTBK1, MAP1S, QRICH1, NEUROD1, PRKCE, TGFB3, SEC16B, WRAP53, ANXA8, PTCRA, EPHA4, RGMA, CDH3, PHKB, SPR, CTSG, CRYAB, KRT7, PCGF2, IL1R1, JAK2, TFR2, CLTRN, NR0B1, TAB3, ACSL5, LDLRAP1, CCND3, GDF9, DDX46, PTH, KLRD1, MAD2L2, NMD3, TAF1L, DEFB4A, NACC2, SCN5A, CARS2, FH, CASP4, NRP1, DDC, FGD6, CALHM1, ANK2, ARHGEF9, CACNA1S, PAK2, RIT2, HPSE, RBBP7, CHRNA4, FMN1, RPF2, BBS4, FGF9, TRIM32, IMPA2, BMP6, RPL17, CYB5R3, CACNG6, GEMIN7, NOS3, SFTPA1, RAB11A, BACE1, PITPNM3, MYL1, PPP2R2A, CILK1, PRICKLE1, MEF2C, SEMA4F, LSR, NOC2L, NUSAP1, APOC1, BATF3, EIF4A2, BIN3, DHTKD1, NR4A2, HLA-DPA1, IQCF1, SUV39H1, HAT1, GCH1, NKX2-3, SPRY4, DYRK1A, POTEI, TOMM6, NDUFAF1, THOC1, APEX1, JAG2, IVL, COL3A1, RAB35, CRBN, CUX1, TENT4B, CETP, SYNPO, STAU1, CDKN2B, PLA2G12B, EME1, FGFBP1, BRSK2, KLC1, NEK1, CXADR, CYP3A7, IL17RC, FARP2, KHDC1, KCNB1, DDX43, ARSA, CCL3, NFKBIA, TNF, EDNRB, HBEGF, HLA-F, MYOD1, PDLIM5, ARMCX5-GPRASP2, DCN, STX2, CSDE1, NDUFV1, IRF4, PTH1R, DPEP1, DCTN4, SPTBN2, MGARP, AVPR1A, CALR, TOM1L1, AQP1, GABRE, APIP, VPS11, HCRT, DLL4, GNAT2, DRC9, STYX, OCLN, VPS4A, CRNN, GPS2, MAP2K2, CACNB1, CASR, MNDA, HESX1, SNX10, PBX1, CD55, MRPL52, PKD1, ELOVL6, GPX1
